Paper: PMC9001091
Source: Rummagene, which extracts columns of genes from supplementary tables. Genes are given as human symbols even where the study used another organism, and not in the table's order.

Column: BMRI2022-1717784.nxml--mRNA
Caption: We then constructed the PPI network on the basis of these top 50 genes (**Table 6**)  Scores of the top 50 hub mRNAsFBXW7SOCS3TCEB1ASB16KLHL21KLHL42SOCS6SOCS5FEM1BFEM1CTP53MDM2CASP3EGFRHSP90AA1CDKN1AFOXO1PARP1EZH2CYCSSIAH2RNF4RNF19BMAP2K1JAK1GSK3BBMI1METPIK3R1WEE1SNAI2E2F3YWHAZSUZ12AGO3TNRC6BCCNE2KMT2DBAXSOD2HNRNPA2B1HNRNPULSM3SF3B3PRPF8HNRNPFSUGP1NOTCH2KLF4ILK
Genes (50): AGO3, ASB16, BAX, BMI1, CASP3, CCNE2, CDKN1A, CYCS, E2F3, EGFR, ELOC, EZH2, FBXW7, FEM1B, FEM1C, FOXO1, GSK3B, HNRNPA2B1, HNRNPF, HNRNPU, HSP90AA1, ILK, JAK1, KLF4, KLHL21, KLHL42, KMT2D, LSM3, MAP2K1, MDM2, MET, NOTCH2, PARP1, PIK3R1, PRPF8, RNF19B, RNF4, SF3B3, SIAH2, SNAI2, SOCS3, SOCS5, SOCS6, SOD2, SUGP1, SUZ12, TNRC6B, TP53, WEE1, YWHAZ
